Paper: PMC5330782
Gene lists read by software from the paper's tables and supplementary files (Rummagene). Names were converted to human gene symbols, whatever the organism studied; row order is not kept.

Column: v1.xml-TABLE_I-IR
Genes (9): CHD3 HTT NCOA6 NFKBIB RACK1 RPS6KB1 SMAD3 TP53 UNC119

Column: v1.xml-TABLE_I-Unnamed_3
Genes (10): CDK5 MET MYC PIK3R1 POU2F1 PRKACA PTK2 PTPN11 RAF1 VAMP2

Column: v1.xml-TABLE_I-Unnamed_5
Genes (10): CALM1 EEF1A1 EP300 ERBB2 JUN SMAD1 SMAD3 SMAD4 TP53 TSNAX

Column: v1.xml-TABLE_I-Unnamed_7
Genes (10): AR CRMP1 HRAS IRS1 MAPK3 MET MYC NR2F1 PPP3CA YWHAQ
